Gene lists read by software from the paper's tables and supplementary files (Rummagene). Names were converted to human gene symbols, whatever the organism studied; row order is not kept.

Genes (10): ATP11C, CETN3, CMTM2, EIF2AK3, KIAA1143, PRKD1, VIRMA, ZBTB41, ZDHHC15, ZNF148
Column: jcav11p6264.nxml--Gene_Symbol
Caption: (http://mirdb.org/) and TargetScanHuman (http://www.targetscan.org/vert_72/). The top four predicted potential target miRNAs of LINC01391 are miR-392**4**  The predicted targets for miR-12116KIAA1143ZDHHC15VIRMACETN3CMTM2ZNF148ATP11CEIF2AK3PRKD1ZBTB41

Paper: PMC7532492
